Paper: PMC6328607 (part 8 of 15)
Gene lists read by software from the paper's tables and supplementary files (Rummagene). Names were converted to human gene symbols, whatever the organism studied; row order is not kept.

Column: 41467_2018_7987_MOESM5_ESM.xlsx-Gene-Sets-Unnamed_353
Caption: (Weighted), and Metric for ranking genes (t Test). Values represent the False Discovery Rate (-log**2**)  Supplementary Data 2
Genes (18): PITRM1, TBX15, MEF2C, PHTF2, GCLC, KIF13B, DARS2, CAND2, MAP6, SORCS2, MICB, RFTN1, UBXN4, EPB41L2, ALG11, CDC42EP2, MT1F, UBE2M

Column: 41467_2018_7987_MOESM5_ESM.xlsx-Gene-Sets-Unnamed_354
Caption: (Weighted), and Metric for ranking genes (t Test). Values represent the False Discovery Rate (-log**2**)  Supplementary Data 2
Genes (19): CAVIN4, PASK, KITLG, SLC7A11, PPIL1, TPP1, GCNT1, UCP2, ALDH1L2, TCEA3, UBE2S, PIGA, EPOR, MEF2C, DAZAP1, RAB39B, MYADM, PKD2, KCNN4

Column: 41467_2018_7987_MOESM5_ESM.xlsx-Gene-Sets-Unnamed_355
Caption: (Weighted), and Metric for ranking genes (t Test). Values represent the False Discovery Rate (-log**2**)  Supplementary Data 2
Genes (19): PLAC8, DBF4, NKAIN2, ERBB2, TCF4, SH3D19, KLF15, GDF15, MARS2, PKIA, MUSTN1, C14orf39, UBN1, UGT1A1, VCL, MEF2C, SCIN, MYBL1, ACKR3

Column: 41467_2018_7987_MOESM5_ESM.xlsx-Gene-Sets-Unnamed_356
Caption: (Weighted), and Metric for ranking genes (t Test). Values represent the False Discovery Rate (-log**2**)  Supplementary Data 2
Genes (17): MAGED1, BCKDHB, CES1, ZFR2, PLAU, KLF9, ERCC6L, MYL9, PRG4, SPCS3, TCF7L1, PKP4, MYBL2, OSTC, GDPD1, VAV3, LRP8

Column: 41467_2018_7987_MOESM5_ESM.xlsx-Gene-Sets-Unnamed_357
Caption: (Weighted), and Metric for ranking genes (t Test). Values represent the False Discovery Rate (-log**2**)  Supplementary Data 2
Genes (18): PLA2G4A, THBS2, GINS4, APOD, PDE4DIP, VEGFA, RIN3, MACROH2A2, NAP1L5, UHRF1, NAGK, ESPL1, DSCC1, RPLP0, ANKRD34A, KLHDC8B, PLAUR, RFC3

Column: 41467_2018_7987_MOESM5_ESM.xlsx-Gene-Sets-Unnamed_358
Caption: (Weighted), and Metric for ranking genes (t Test). Values represent the False Discovery Rate (-log**2**)  Supplementary Data 2
Genes (19): PLAUR, PLCL2, FAM180A, VLDLR, DCK, KLHL15, THRA, CTPS1, GJB3, ESRRG, NAV3, CYP26B1, UNC5B, FLNA, NARS2, KPRP, SEMA3B, PRIM2, SPRY3

Column: 41467_2018_7987_MOESM5_ESM.xlsx-Gene-Sets-Unnamed_359
Caption: (Weighted), and Metric for ranking genes (t Test). Values represent the False Discovery Rate (-log**2**)  Supplementary Data 2
Genes (19): FLRT2, CAVIN2, DCP2, NCAM1, GNPNAT1, ETV5, VPS13B, SLC35F1, NASP, KLHL29, NXPE3, CENPT, NAV2, GJB5, PLEK, PLEKHA1, AKAP12, USP10, TIMP3

Column: 41467_2018_7987_MOESM5_ESM.xlsx-Gene-Sets-Unnamed_360
Caption: (Weighted), and Metric for ranking genes (t Test). Values represent the False Discovery Rate (-log**2**)  Supplementary Data 2
Genes (19): TLR6, KLK10, VAMP2, EVI2B, DCUN1D5, NCAM1, RASL11B, WDR1, PLXNB2, TMEM39A, L3MBTL3, NAV1, PLK2, RTKN2, TSPAN11, H2BC9, F8, GLDC, FMN2

Column: 41467_2018_7987_MOESM5_ESM.xlsx-Gene-Sets-Unnamed_361
Caption: (Weighted), and Metric for ranking genes (t Test). Values represent the False Discovery Rate (-log**2**)  Supplementary Data 2
Genes (18): GSDME, TXNDC16, VASP, TM7SF3, FN1, KLK14, TBC1D31, EXO1, FAM131B, NUDT7, NAV3, NEIL3, DBT, WIPF2, DCXR, PMAIP1, PLK4, GLIPR1

Column: 41467_2018_7987_MOESM5_ESM.xlsx-Gene-Sets-Unnamed_362
Caption: (Weighted), and Metric for ranking genes (t Test). Values represent the False Discovery Rate (-log**2**)  Supplementary Data 2
Genes (19): B4GALT4, EXOC7, POC1A, PLSCR1, DDAH1, FLT4, NFATC1, MMP1, ST6GAL1, KLRD1, CYB5B, LAMB1, GLIS2, PELI3, NDE1, FOXM1, WSB1, IFRD2, TMED3

Column: 41467_2018_7987_MOESM5_ESM.xlsx-Gene-Sets-Unnamed_363
Caption: (Weighted), and Metric for ranking genes (t Test). Values represent the False Discovery Rate (-log**2**)  Supplementary Data 2
Genes (19): NSD2, EPM2A, EXOSC9, FOXRED1, ASAP1, ZCWPW1, PMF1, SPRING1, KRT10, MMP16, NEIL3, NFATC1, SNRPD1, INPP5K, TMEM150A, PLPP1, DNPH1, GLRB, RGS16

Column: 41467_2018_7987_MOESM5_ESM.xlsx-Gene-Sets-Unnamed_364
Caption: (Weighted), and Metric for ranking genes (t Test). Values represent the False Discovery Rate (-log**2**)  Supplementary Data 2
Genes (20): NGF, EXPH5, UNG, KRT16, PPP1R16B, CRIP2, XRN1, MARVELD1, GLS2, TMEM205, FRAS1, IFI27, PNO1, NEK2, NELFA, DDX11, UHRF1, GLT8D1, MMP17, GGTA1

Column: 41467_2018_7987_MOESM5_ESM.xlsx-Gene-Sets-Unnamed_365
Caption: (Weighted), and Metric for ranking genes (t Test). Values represent the False Discovery Rate (-log**2**)  Supplementary Data 2
Genes (17): MMP17, STXBP4, PPP2R2B, TMEM45A, YIPF6, PNPT1, EXT1, EPB41L2, NOTCH3, LGALS3BP, NF2, AJUBA, UBE3D, FRMD6, KRT17, GXYLT2, HOXA1

Column: 41467_2018_7987_MOESM5_ESM.xlsx-Gene-Sets-Unnamed_366
Caption: (Weighted), and Metric for ranking genes (t Test). Values represent the False Discovery Rate (-log**2**)  Supplementary Data 2
Genes (19): KRT23, FRY, POLA1, PPRC1, TMEM59, GLUL, CDK2AP1, BEND3, MMP19, RFTN1, DDX18, NIN, YPEL5, EXTL3, P2RX4, FZD5, ZNF354A, NOTCH2, ZFP36

Column: 41467_2018_7987_MOESM5_ESM.xlsx-Gene-Sets-Unnamed_367
Caption: (Weighted), and Metric for ranking genes (t Test). Values represent the False Discovery Rate (-log**2**)  Supplementary Data 2
Genes (20): ANKH, GM2A, PASK, SLC44A1, TNFRSF11B, NKX3-1, NPHP4, FSCN1, ZC3H11A, MMP19, EZH1, POLA2, DDX20, SGCB, MID1, LRR1, PATZ1, KRT6A, PREX1, MTHFD2

Column: 41467_2018_7987_MOESM5_ESM.xlsx-Gene-Sets-Unnamed_368
Caption: (Weighted), and Metric for ranking genes (t Test). Values represent the False Discovery Rate (-log**2**)  Supplementary Data 2
Genes (21): DHX32, DDX21, PRF1, ZMYM2, NLK, MMP19, ZNF561, NPR3, TSHZ1, NKAIN2, GMPR, POLD1, NOPCHAP1, DDX11, FSTL1, DAB1, FKBP1B, UNC5B, KRT6B, F12, TOM1

Column: 41467_2018_7987_MOESM5_ESM.xlsx-Gene-Sets-Unnamed_369
Caption: (Weighted), and Metric for ranking genes (t Test). Values represent the False Discovery Rate (-log**2**)  Supplementary Data 2
Genes (21): TP53INP2, NMNAT2, GNG11, MMP2, POLE2, KRT75, DSEL, PRF1, DEFB124, F3, ZNF608, DAB2, SPCS3, TCF24, DDX28, FSTL3, SC5D, ZNF207, CABLES1, SPRR1A, NPR3

Column: 41467_2018_7987_MOESM5_ESM.xlsx-Gene-Sets-Unnamed_370
Caption: (Weighted), and Metric for ranking genes (t Test). Values represent the False Discovery Rate (-log**2**)  Supplementary Data 2
Genes (21): MMP2, PIK3R3, KSR1, KCND1, NEK3, PRKCA, NXT1, TPP1, NIPAL3, NPR3, FTO, ZNF226, GNL3L, PHLDA1, POLR1E, DDX39A, RFC3, TMEM50B, ZWILCH, DAG1, FADS1

Column: 41467_2018_7987_MOESM5_ESM.xlsx-Gene-Sets-Unnamed_371
Caption: (Weighted), and Metric for ranking genes (t Test). Values represent the False Discovery Rate (-log**2**)  Supplementary Data 2
Genes (20): POFUT3, NCEH1, TRAFD1, DEF6, NR3C2, FAM107B, MMP3, CTSL, CTPS1, PARP9, PRKCD, KYNU, SYBU, DBP, NR2C1, GPR149, ZBTB18, POLR2E, NR1D1, CNN3

Column: 41467_2018_7987_MOESM5_ESM.xlsx-Gene-Sets-Unnamed_372
Caption: (Weighted), and Metric for ranking genes (t Test). Values represent the False Discovery Rate (-log**2**)  Supplementary Data 2
Genes (20): PRKCE, CAVIN2, TRIO, PHAF1, DEK, GOLT1A, POLR3K, NSG1, MMP3, PCDH9, DCLK3, FXYD6, LAMA1, ZNF253, FAM110B, MBOAT1, NRCAM, HBEGF, MMP19, FUT8

Column: 41467_2018_7987_MOESM5_ESM.xlsx-Gene-Sets-Unnamed_373
Caption: (Weighted), and Metric for ranking genes (t Test). Values represent the False Discovery Rate (-log**2**)  Supplementary Data 2
Genes (20): PON2, CCL7, ILF3, HTR1B, ENTPD5, FAM111A, PRKCE, NSG1, H2BC9, LARP6, ZNF320, GOPC, FTH1, NSD1, DENR, OR2A5, FXYD5, DCLRE1A, GFPT1, TSPYL4

Column: 41467_2018_7987_MOESM5_ESM.xlsx-Gene-Sets-Unnamed_374
Caption: (Weighted), and Metric for ranking genes (t Test). Values represent the False Discovery Rate (-log**2**)  Supplementary Data 2
Genes (20): NT5E, EBP, CLEC2L, TRAPPC12, PSMB8, PRKX, DEPDC1, DDAH1, ZNF350, NME1, TMEM8B, LBH, NUDT16, MTSS1, PPA1, FYN, GPD1L, SHISA2, TBC1D31, FAM111B

Column: 41467_2018_7987_MOESM5_ESM.xlsx-Gene-Sets-Unnamed_375
Caption: (Weighted), and Metric for ranking genes (t Test). Values represent the False Discovery Rate (-log**2**)  Supplementary Data 2
Genes (19): TTC3, FZD1, ZNF397, ASAP1, NUDT16, MTSS2, LRRC75A, PABIR2, NTN4, PPID, CEMIP, UMPS, GPM6A, ZDHHC12, DEPDC1B, BTBD3, ARHGAP6, LEFTY1, CYB5B

Column: 41467_2018_7987_MOESM5_ESM.xlsx-Gene-Sets-Unnamed_376
Caption: (Weighted), and Metric for ranking genes (t Test). Values represent the False Discovery Rate (-log**2**)  Supplementary Data 2
Genes (19): DDIT4, PPP1R14B, LEMD1, ZNF614, FZD2, IFT122, MC4R, BMP1, DEXI, NUDT15, NUDT7, QRFPR, ITGBL1, CSRNP2, DNPH1, LYAR, GPT2, MTSS2, PRSS16

Column: 41467_2018_7987_MOESM5_ESM.xlsx-Gene-Sets-Unnamed_377
Caption: (Weighted), and Metric for ranking genes (t Test). Values represent the False Discovery Rate (-log**2**)  Supplementary Data 2
Genes (19): ZNF615, ANAPC15, TCF7L2, HCAR3, ANAPC16, DDR1, DFFA, PRSS23, FAM3C, PPRC1, FZD5, UNG, NID2, LGMN, TCAF2, NUP210, NUDT7, PAM, TWIST1

Column: 41467_2018_7987_MOESM5_ESM.xlsx-Gene-Sets-Unnamed_378
Caption: (Weighted), and Metric for ranking genes (t Test). Values represent the False Discovery Rate (-log**2**)  Supplementary Data 2
Genes (18): DGKZ, OAF, PSG7, TXNDC16, WLS, FZD7, NUP62, MAPK11, DEFB1, TEAD3, TGFB1, LGR4, MTFR2, DNAAF11, PIK3R1, SLC66A3, ZNF626, TRIP6

Column: 41467_2018_7987_MOESM5_ESM.xlsx-Gene-Sets-Unnamed_379
Caption: (Weighted), and Metric for ranking genes (t Test). Values represent the False Discovery Rate (-log**2**)  Supplementary Data 2
Genes (18): LHFPL6, NUSAP1, DHDDS, ZNF770, PSMB1, SLC68A1, GABRR1, NABP1, PIMREG, PLEKHN1, GPR39, PRC1, BDH2, TENT5A, TXNIP, RFX3, FZD5, FAAP24

Column: 41467_2018_7987_MOESM5_ESM.xlsx-Gene-Sets-Unnamed_380
Caption: (Weighted), and Metric for ranking genes (t Test). Values represent the False Discovery Rate (-log**2**)  Supplementary Data 2
Genes (19): KLF5, DHFR, GPR87, DHTKD1, PTGER2, UBE2H, XXYLT1, NABP1, DONSON, GADD45B, RUMY1, ZNF780B, MYO1D, RBFOX2, JMY, LRR1, RABAC1, LIFR, PRIM1

Column: 41467_2018_7987_MOESM5_ESM.xlsx-Gene-Sets-Unnamed_381
Caption: (Weighted), and Metric for ranking genes (t Test). Values represent the False Discovery Rate (-log**2**)  Supplementary Data 2
Genes (18): TLE3, MYO1D, PRIM2, PTGER3, LSM2, DIXDC1, DHRS13, ASAP2, LIMCH1, DDX11, OLFM1, C1QL4, ODC1, GALNT14, USE1, GPRC5A, MEST, RIMKLB

Column: 41467_2018_7987_MOESM5_ESM.xlsx-Gene-Sets-Unnamed_382
Caption: (Weighted), and Metric for ranking genes (t Test). Values represent the False Discovery Rate (-log**2**)  Supplementary Data 2
Genes (18): GRAMD2A, PHF6, SPRR1A, SACK1D, LIPG, DLC1, OLFML3, ASCC3, PTP4A1, DHRSX, USP22, MAP3K20, PROCR, SLC35F2, MYO1D, GALNT3, PCDHB13, RBL1

Column: 41467_2018_7987_MOESM5_ESM.xlsx-Gene-Sets-Unnamed_383
Caption: (Weighted), and Metric for ranking genes (t Test). Values represent the False Discovery Rate (-log**2**)  Supplementary Data 2
Genes (18): NXT1, MYO1D, GRB14, COX7A1, PTPN22, CIBAR1, HELLS, LMO7, OGFOD2, DHTKD1, RECK, DLGAP4, TNFAIP1, VDR, GANC, PSAT1, UBE2Z, KLHDC8B

Column: 41467_2018_7987_MOESM5_ESM.xlsx-Gene-Sets-Unnamed_384
Caption: (Weighted), and Metric for ranking genes (t Test). Values represent the False Discovery Rate (-log**2**)  Supplementary Data 2
Genes (17): MND1, MYO1D, NR4A3, GREB1, OIP5, DHX15, GPR149, ZFP37, PTPN3, OR51V1, PSD3, GAS2L3, DMPK, FANCB, C9orf50, PSMA1, VEGFB

Column: 41467_2018_7987_MOESM5_ESM.xlsx-Gene-Sets-Unnamed_385
Caption: (Weighted), and Metric for ranking genes (t Test). Values represent the False Discovery Rate (-log**2**)  Supplementary Data 2
Genes (18): CCDC88A, GSR, GALC, OPTN, GAS6, S100A5, DMXL2, PSMA7, CCL11, FANCD2, ABHD18, VKORC1, PTPN4, DHX33, OLR1, MYO1D, MBOAT1, FHDC1

Column: 41467_2018_7987_MOESM5_ESM.xlsx-Gene-Sets-Unnamed_386
Caption: (Weighted), and Metric for ranking genes (t Test). Values represent the False Discovery Rate (-log**2**)  Supplementary Data 2
Genes (18): PSMB3, PTPN7, MAPRE3, MYSM1, GATA3, GUCY1B1, FANCG, FYB2, COMMD2, DOCK10, HADHA, TMEM132A, ORAI2, DHX35, VPS28, CCL7, EIF4EBP2, ORC1

Column: 41467_2018_7987_MOESM5_ESM.xlsx-Gene-Sets-Unnamed_387
Caption: (Weighted), and Metric for ranking genes (t Test). Values represent the False Discovery Rate (-log**2**)  Supplementary Data 2
Genes (16): GNB1L, HADHB, NME1, OSR1, PSMB5, DHX9, PTPN7, FANCI, DAAM2, ORC6, SULF2, DOCK7, NFKBIA, CC2D2A, VPS41, GCAT

Column: 41467_2018_7987_MOESM5_ESM.xlsx-Gene-Sets-Unnamed_388
Caption: (Weighted), and Metric for ranking genes (t Test). Values represent the False Discovery Rate (-log**2**)  Supplementary Data 2
Genes (16): PSMC2, TVP23B, CSRP2, ID4, OSR1, UMPS, OSBP2, DIAPH1, RCAN1, HAS3, SHQ1, FASTKD2, GCNT1, WLS, CSDC2, CDC25A

Column: 41467_2018_7987_MOESM5_ESM.xlsx-Gene-Sets-Unnamed_389
Caption: (Weighted), and Metric for ranking genes (t Test). Values represent the False Discovery Rate (-log**2**)  Supplementary Data 2
Genes (17): PSMD11, RCAN2, ANKLE1, LYAR, DIAPH3, S1PR3, P2RX3, PARD6A, HS6ST2, XDH, GGH, ISG20, P2RY2, PTPN9, ARLN, FBLN5, HBEGF

Column: 41467_2018_7987_MOESM5_ESM.xlsx-Gene-Sets-Unnamed_390
Caption: (Weighted), and Metric for ranking genes (t Test). Values represent the False Discovery Rate (-log**2**)  Supplementary Data 2
Genes (17): GINS1, HBEGF, CMTM4, HELLS, XPA, DICER1, PAK1, PARVA, RCAN3, TOM1, FBN1, CDA, ORMDL1, ANAPC15, PSMD13, RND3, PTPRC

Column: 41467_2018_7987_MOESM5_ESM.xlsx-Gene-Sets-Unnamed_391
Caption: (Weighted), and Metric for ranking genes (t Test). Values represent the False Discovery Rate (-log**2**)  Supplementary Data 2
Genes (17): YPEL3, DIMT1, PTCD3, PTPRR, FBN2, USP45, MAPK11, TFRC, GINS2, HERC4, DSG2, GRHL1, GLI3, SNX5, PARVB, SYT12, PAK1

Column: 41467_2018_7987_MOESM5_ESM.xlsx-Gene-Sets-Unnamed_392
Caption: (Weighted), and Metric for ranking genes (t Test). Values represent the False Discovery Rate (-log**2**)  Supplementary Data 2
Genes (17): MOB1B, SLC14A1, RAB27B, DKC1, SLAIN2, NANOS1, GJA5, HIBADH, BMP8A, DGKK, ZFP90, FBXO4, PANX1, PASK, ADGRL3, DSP, PTGER4

Column: 41467_2018_7987_MOESM5_ESM.xlsx-Gene-Sets-Unnamed_393
Caption: (Weighted), and Metric for ranking genes (t Test). Values represent the False Discovery Rate (-log**2**)  Supplementary Data 2
Genes (17): DST, XRCC2, DSCC1, RAB31, DONSON, FBXO5, CTDSPL, NANOS2, ZHX1, GJC1, FHIP1A, PRSS1, HILPDA, PBK, PTGES3, PNMA8B, PAQR8

Column: 41467_2018_7987_MOESM5_ESM.xlsx-Gene-Sets-Unnamed_394
Caption: (Weighted), and Metric for ranking genes (t Test). Values represent the False Discovery Rate (-log**2**)  Supplementary Data 2
Genes (17): FDPS, MND1, SLC38A1, DTNA, CCDC141, GRHL1, PCDH7, RHBDF1, GK2, RAB29, LSM2, PTGS1, NANOS2, ZNF32, H4C3, PARM1, GPAA1

Column: 41467_2018_7987_MOESM5_ESM.xlsx-Gene-Sets-Unnamed_395
Caption: (Weighted), and Metric for ranking genes (t Test). Values represent the False Discovery Rate (-log**2**)  Supplementary Data 2
Genes (17): FAAP24, RAF1, RBL1, PDGFRL, ZSCAN21, HMGA1, ARHGAP20, PARP12, RFLNB, NANOS3, PCNA, DUSP1, TPBG, PTGS2, STC1, FEN1, GKAP1

Column: 41467_2018_7987_MOESM5_ESM.xlsx-Gene-Sets-Unnamed_396
Caption: (Weighted), and Metric for ranking genes (t Test). Values represent the False Discovery Rate (-log**2**)  Supplementary Data 2
Genes (16): ABCA1, DUT, RALB, HMGA2, ILDR2, PTPRE, BCL6, FGF2, PARP3, TEAD1, TGM2, NANOS3, TNFAIP1, TOPBP1, PDGFRL, GLDC

Column: 41467_2018_7987_MOESM5_ESM.xlsx-Gene-Sets-Unnamed_397
Caption: (Weighted), and Metric for ranking genes (t Test). Values represent the False Discovery Rate (-log**2**)  Supplementary Data 2
Genes (14): RASGRP1, SMCHD1, DCTPP1, FGF9, PDLIM2, GLI2, MND1, CRTAP, PARVB, NAAA, ACAD8, PTTG1, XK, ARHGAP45

Column: 41467_2018_7987_MOESM5_ESM.xlsx-Gene-Sets-Unnamed_398
Caption: (Weighted), and Metric for ranking genes (t Test). Values represent the False Discovery Rate (-log**2**)  Supplementary Data 2
Genes (17): TRPS1, MBOAT1, HOMER3, DLC1, PVR, FGFR1, PDXK, TRMT10A, RBL1, VSTM4, FHDC1, NFAT5, DYRK2, SDF2L1, GLIS2, PELI3, PAX3

Column: 41467_2018_7987_MOESM5_ESM.xlsx-Gene-Sets-Unnamed_399
Caption: (Weighted), and Metric for ranking genes (t Test). Values represent the False Discovery Rate (-log**2**)  Supplementary Data 2
Genes (15): PRPF40A, FYB2, FIGNL1, CPQ, PEG10, GLMN, NECTIN2, PCBP3, RBM3, CD2AP, C10orf62, DYSF, NPC1, CRIM1, HOOK1

Column: 41467_2018_7987_MOESM5_ESM.xlsx-Gene-Sets-Unnamed_400
Caption: (Weighted), and Metric for ranking genes (t Test). Values represent the False Discovery Rate (-log**2**)  Supplementary Data 2
Genes (13): RDH11, HOXA2, PENK, PCDHB16, DNMT1, FAM185A, RABGGTB, GLS, MRPS34, TBXA2R, PCDH19, GNB1L, ACAN

Column: 41467_2018_7987_MOESM5_ESM.xlsx-Gene-Sets-Unnamed_401
Caption: (Weighted), and Metric for ranking genes (t Test). Values represent the False Discovery Rate (-log**2**)  Supplementary Data 2
Genes (14): PCTP, SRP19, LGALS1, RASSF6, NETO2, HOXA3, CACNG8, REL, PHF19, CDC25A, PCDH19, RACGAP1, DLGAP5, GLS2

Column: 41467_2018_7987_MOESM5_ESM.xlsx-Gene-Sets-Unnamed_402
Caption: (Weighted), and Metric for ranking genes (t Test). Values represent the False Discovery Rate (-log**2**)  Supplementary Data 2
Genes (14): RAD51, PROB1, ANKLE1, PCDHAC2, ETS2, VDR, COLGALT1, MCAM, PXDN, FAM241A, DLST, HOXA5, PHGDH, RELA

Column: 41467_2018_7987_MOESM5_ESM.xlsx-Gene-Sets-Unnamed_403
Caption: (Weighted), and Metric for ranking genes (t Test). Values represent the False Discovery Rate (-log**2**)  Supplementary Data 2
Genes (14): HBEGF, RAB43, RGS16, SLC25A4, PCOLCE2, GMNN, TCOF1, RFC5, TRAM2, RAD51AP1, PHLDA1, CREG1, DMKN, HOXA7

Column: 41467_2018_7987_MOESM5_ESM.xlsx-Gene-Sets-Unnamed_404
Caption: (Weighted), and Metric for ranking genes (t Test). Values represent the False Discovery Rate (-log**2**)  Supplementary Data 2
Genes (15): DNA2, GNAQ, PBDC1, CAND2, C6orf141, RANBP1, PDE1B, PDLIM1, RNASEL, PHTF1, RGS1, ACTN1, NIPBL, HOXA9, TFRC

Column: 41467_2018_7987_MOESM5_ESM.xlsx-Gene-Sets-Unnamed_405
Caption: (Weighted), and Metric for ranking genes (t Test). Values represent the False Discovery Rate (-log**2**)  Supplementary Data 2
Genes (16): DNAJC21, CHST8, RANGAP1, RGS16, KREMEN1, NR1D1, RAB39B, PIAS2, GNG11, PDE3B, PGAM5, HPGD, TSPAN12, NIPBL, ATP6V1B2, DGKK

Column: 41467_2018_7987_MOESM5_ESM.xlsx-Gene-Sets-Unnamed_406
Caption: (Weighted), and Metric for ranking genes (t Test). Values represent the False Discovery Rate (-log**2**)  Supplementary Data 2
Genes (16): ECT2, GLRB, RARS1, ALDH3B1, RGS18, EIF4EBP1, PIN1, XRCC2, PDGFRB, NIPBL, CTSO, DNAJB11, ACKR3, PLAAT3, RCC1, GNPTAB

Column: 41467_2018_7987_MOESM5_ESM.xlsx-Gene-Sets-Unnamed_407
Caption: (Weighted), and Metric for ranking genes (t Test). Values represent the False Discovery Rate (-log**2**)  Supplementary Data 2
Genes (16): C2, PKMYT1, SORD, HSD17B1, EPHA4, PDGFRL, GNRHR, NIPBL, EDNRB, RBL1, LBR, SLC38A1, RGS19, HMGA2, DNAJB4, BCKDHB

Column: 41467_2018_7987_MOESM5_ESM.xlsx-Gene-Sets-Unnamed_408
Caption: (Weighted), and Metric for ranking genes (t Test). Values represent the False Discovery Rate (-log**2**)  Supplementary Data 2
Genes (16): SPIN2A, FAAP24, NIPBL, PKP4, TSPAN11, MACIR, PHF21B, RGS3, EFEMP1, GPR107, HSD17B6, DNAJC1, PELI2, ADH1B, RBM14, MACROH2A2

Column: 41467_2018_7987_MOESM5_ESM.xlsx-Gene-Sets-Unnamed_409
Caption: (Weighted), and Metric for ranking genes (t Test). Values represent the False Discovery Rate (-log**2**)  Supplementary Data 2
Genes (15): PLA2G4A, REEP3, SLC12A2, KPRP, TOPBP1, RBM38, MICU2, NIPBL, HSPA1A, SLC43A3, GPR108, DNAJC10, RIN3, CDC42BPA, PELI2

Column: 41467_2018_7987_MOESM5_ESM.xlsx-Gene-Sets-Unnamed_410
Caption: (Weighted), and Metric for ranking genes (t Test). Values represent the False Discovery Rate (-log**2**)  Supplementary Data 2
Genes (16): ADGRG6, DCTPP1, DNAJC11, NOX4, HSPA4, PCNA, CHPF, FNDC4, RBMXL1, HOXC13, CCDC112, RNF125, PLCB4, EFHD2, PENK, GNPNAT1

Column: 41467_2018_7987_MOESM5_ESM.xlsx-Gene-Sets-Unnamed_411
Caption: (Weighted), and Metric for ranking genes (t Test). Values represent the False Discovery Rate (-log**2**)  Supplementary Data 2
Genes (17): THAP12, DOK5, HSPA4L, LAGE3, DNAJC6, SDF2L1, GPR161, RCC1, PERP, RNF139, TMEM39A, FLNA, DLK2, NOX5, CPED1, COL18A1, PLEC

Column: 41467_2018_7987_MOESM5_ESM.xlsx-Gene-Sets-Unnamed_412
Caption: (Weighted), and Metric for ranking genes (t Test). Values represent the False Discovery Rate (-log**2**)  Supplementary Data 2
Genes (17): RNF144A, DNAJC8, ADGRG2, DBT, STING1, SMTN, HSPD1, PCDHB12, PGF, TLDC2, CD44, EGR1, CRIM1, NOX5, RCL1, FLRT2, PLK1

Column: 41467_2018_7987_MOESM5_ESM.xlsx-Gene-Sets-Unnamed_413
Caption: (Weighted), and Metric for ranking genes (t Test). Values represent the False Discovery Rate (-log**2**)  Supplementary Data 2
Genes (17): DNMT1, ASAH2, FLVCR1, IER5L, EHD2, PHACTR1, B4GALT4, PLK4, RFC3, ADGRV1, SPMIP6, DNAJC9, RORA, LRG1, C1orf159, ZNF503, IL17RA

Column: 41467_2018_7987_MOESM5_ESM.xlsx-Gene-Sets-Unnamed_414
Caption: (Weighted), and Metric for ranking genes (t Test). Values represent the False Discovery Rate (-log**2**)  Supplementary Data 2
Genes (17): LTF, MRGPRD, RHOBTB3, EIF4E3, RRAS2, SPRING1, IFI30, GPSM1, FMN2, RASSF6, PLOD2, PHEX, DNMT1, SELENOK, VGLL3, RFC4, ZSWIM4

Column: 41467_2018_7987_MOESM5_ESM.xlsx-Gene-Sets-Unnamed_415
Caption: (Weighted), and Metric for ranking genes (t Test). Values represent the False Discovery Rate (-log**2**)  Supplementary Data 2
Genes (17): ELOVL7, GRAMD2B, MCAM, PMP22, RRBP1, SLC30A4, PLK3, FN1, IFI44, PIK3R5, TRDMT1, RNF157, THSD4, BACE1, RFC5, LY6D, BCL2L11

Column: 41467_2018_7987_MOESM5_ESM.xlsx-Gene-Sets-Unnamed_416
Caption: (Weighted), and Metric for ranking genes (t Test). Values represent the False Discovery Rate (-log**2**)  Supplementary Data 2
Genes (18): RGS16, PITX2, DOCK1, GRIN2A, CERCAM, COQ10B, UHRF1, OPHN1, FOXM1, TCOF1, GPSM2, EMP1, SLC35G1, NR4A2, S100A4, POLA2, LYPD3, IFI44L

Column: 41467_2018_7987_MOESM5_ESM.xlsx-Gene-Sets-Unnamed_417
Caption: (Weighted), and Metric for ranking genes (t Test). Values represent the False Discovery Rate (-log**2**)  Supplementary Data 2
Genes (18): S1PR1, IGFBP6, LPL, PDLIM1, GRK5, EMP2, MAF, TNK2, PITX2, FOXRED1, RNASEH2A, RENBP, DOCK2, STXBP4, NR4A3, IDH3A, CYP2J2, POLD1

Column: 41467_2018_7987_MOESM5_ESM.xlsx-Gene-Sets-Unnamed_418
Caption: (Weighted), and Metric for ranking genes (t Test). Values represent the False Discovery Rate (-log**2**)  Supplementary Data 2
Genes (18): RNASEH2C, ARHGEF17, PKP1, PPP1R3B, BEND3, NR4A3, PIK3IP1, DOCK5, EMP3, IKZF2, FRAS1, GTF3C4, NUCKS1, SACS, POLE2, SHMT1, MAGED1, GRK6

Column: 41467_2018_7987_MOESM5_ESM.xlsx-Gene-Sets-Unnamed_419
Caption: (Weighted), and Metric for ranking genes (t Test). Values represent the False Discovery Rate (-log**2**)  Supplementary Data 2
Genes (16): FRMD6, RNPS1, HAUS8, CDH2, MTHFD2, DOK7, SAMHD1, IL18, CAVIN1, STX18, MAN1A1, POLQ, PGAM5, GSTM5, CNTFR, PLA1A

Column: 41467_2018_7987_MOESM5_ESM.xlsx-Gene-Sets-Unnamed_420
Caption: (Weighted), and Metric for ranking genes (t Test). Values represent the False Discovery Rate (-log**2**)  Supplementary Data 2
Genes (17): RCC1, GBP7, IL1A, MAN2A1, LRP11, DONSON, ENAH, GTF2H2, SBK1, RPA1, PLPP5, FNIP2, SRM, PARVA, PLAAT3, FRY, FKBP1B

Column: 41467_2018_7987_MOESM5_ESM.xlsx-Gene-Sets-Unnamed_421
Caption: (Weighted), and Metric for ranking genes (t Test). Values represent the False Discovery Rate (-log**2**)  Supplementary Data 2
Genes (17): SC5D, DNAJC24, CEP72, ENC1, DPH2, GTF3C5, RPF2, PLAC8, MED22, MAP1B, LBR, SEC31A, P3H4, GPR137B, PPARA, IL20RB, FSCN1

Column: 41467_2018_7987_MOESM5_ESM.xlsx-Gene-Sets-Unnamed_422
Caption: (Weighted), and Metric for ranking genes (t Test). Values represent the False Discovery Rate (-log**2**)  Supplementary Data 2
Genes (18): PIK3R3, MAP3K8, IRAG1, SCML2, CALCOCO1, METTL9, LRR1, UCHL3, EPPK1, MACIR, IL31RA, FSTL1, NT5E, RPP30, TINAGL1, GTPBP6, PLB1, ABCA1

Column: 41467_2018_7987_MOESM5_ESM.xlsx-Gene-Sets-Unnamed_423
Caption: (Weighted), and Metric for ranking genes (t Test). Values represent the False Discovery Rate (-log**2**)  Supplementary Data 2
Genes (18): GTSE1, LRRC32, PRC1, NPPC, EPS15, RPRD1B, SLC43A3, ENPP2, MAPK4, PARP9, IL6R, FSTL3, SEC22C, NT5E, PSMG1, PLCG2, CLBA1, TSPAN2

Column: 41467_2018_7987_MOESM5_ESM.xlsx-Gene-Sets-Unnamed_424
Caption: (Weighted), and Metric for ranking genes (t Test). Values represent the False Discovery Rate (-log**2**)  Supplementary Data 2
Genes (18): HBEGF, PLCL1, CNNM4, SEC14L2, NT5E, SERPINE1, MARCKS, RRM1, DNAJC28, PLPP5, PRKACB, MREG, EPS8, PCNA, COL27A1, FTO, GYS1, INO80D

Column: 41467_2018_7987_MOESM5_ESM.xlsx-Gene-Sets-Unnamed_425
Caption: (Weighted), and Metric for ranking genes (t Test). Values represent the False Discovery Rate (-log**2**)  Supplementary Data 2
Genes (18): SFN, PRMT5, LAGE3, SLC25A13, DTL, MARCKSL1, INPP1, OR2A5, EPS8L2, RRN3, TMTC2, MBOAT7, H2AX, EPS8, POFUT3, PLCL2, NT5E, BPIFC

Column: 41467_2018_7987_MOESM5_ESM.xlsx-Gene-Sets-Unnamed_426
Caption: (Weighted), and Metric for ranking genes (t Test). Values represent the False Discovery Rate (-log**2**)  Supplementary Data 2
Genes (18): FUT8, NLGN2, SFPQ, XYLT1, RRP12, NT5E, PLIN4, STING1, TARBP1, INPP4B, DTYMK, ERBIN, PRR11, PSMB8, P2RY6, MARCO, PYCR2, H2AZ1

Column: 41467_2018_7987_MOESM5_ESM.xlsx-Gene-Sets-Unnamed_427
Caption: (Weighted), and Metric for ranking genes (t Test). Values represent the False Discovery Rate (-log**2**)  Supplementary Data 2
Genes (18): ZDHHC12, SGK1, PRKAG3, MCHR1, FXYD5, RRS1, DUS4L, TRIP13, HABP4, ETS1, C1orf159, CD276, POLH, PRR16, INPP5D, NT5E, VLDLR, PLXDC1

Column: 41467_2018_7987_MOESM5_ESM.xlsx-Gene-Sets-Unnamed_428
Caption: (Weighted), and Metric for ranking genes (t Test). Values represent the False Discovery Rate (-log**2**)  Supplementary Data 2
Genes (16): CENPV, RSL1D1, MEIS2, ICAM1, SH2D2A, PHYHIP, PLXNA2, DUSP12, INSC, FYN, ETS2, VGLL3, GPT2, SERPINI1, HBB, TAX1BP3

Column: 41467_2018_7987_MOESM5_ESM.xlsx-Gene-Sets-Unnamed_429
Caption: (Weighted), and Metric for ranking genes (t Test). Values represent the False Discovery Rate (-log**2**)  Supplementary Data 2
Genes (17): TCAF2, MFGE8, IRAK1BP1, EMB, NTN4, P2RX7, POSTN, RUNX1, SARDH, PRSS23, PLK3, FERMT2, PRMT5, FZD1, MPZL2, DUSP4, AJUBA

Column: 41467_2018_7987_MOESM5_ESM.xlsx-Gene-Sets-Unnamed_430
Caption: (Weighted), and Metric for ranking genes (t Test). Values represent the False Discovery Rate (-log**2**)  Supplementary Data 2
Genes (17): MELTF, SLAMF1, PSG1, TGFB1, POLA2, MOB3B, EVI2A, DLL1, PLPP3, IRS1, RUVBL2, PINK1, HCK, KIF5C, COQ10B, FZD2, DUSP5

Column: 41467_2018_7987_MOESM5_ESM.xlsx-Gene-Sets-Unnamed_431
Caption: (Weighted), and Metric for ranking genes (t Test). Values represent the False Discovery Rate (-log**2**)  Supplementary Data 2
Genes (17): EVL, SAE1, PLAGL1, PSG5, GPR176, CNNM1, IRX5, MGAT4C, HDAC7, TNK2, CNOT9, FZD5, FAAP24, MORN4, SLC17A7, PPARG, DUSP6

Column: 41467_2018_7987_MOESM5_ESM.xlsx-Gene-Sets-Unnamed_432
Caption: (Weighted), and Metric for ranking genes (t Test). Values represent the False Discovery Rate (-log**2**)  Supplementary Data 2
Genes (15): EXOSC8, PSG6, XXYLT1, ITGA10, ADD2, DNAJC10, PPARGC1A, HEG1, DUT, NID1, FZD7, OR8G5, SHMT1, SAP30, PEA15

Column: 41467_2018_7987_MOESM5_ESM.xlsx-Gene-Sets-Unnamed_433
Caption: (Weighted), and Metric for ranking genes (t Test). Values represent the False Discovery Rate (-log**2**)  Supplementary Data 2
Genes (16): TOMM22, HAUS8, CAVIN2, PSG9, SLC25A20, NSG1, GABRR1, DYRK4, TLE3, F11R, LRRC19, ITGA2, COL23A1, PIK3R3, HELLS, PPARGC1A

Column: 41467_2018_7987_MOESM5_ESM.xlsx-Gene-Sets-Unnamed_434
Caption: (Weighted), and Metric for ranking genes (t Test). Values represent the False Discovery Rate (-log**2**)  Supplementary Data 2
Genes (17): ASCC3, SLC2A3, INPP5A, HES2, GADD45B, F2R, DDR1, SRM, E2F1, PPEF1, SYT13, SEMA4B, LAMA4, PSIP1, ITGA3, JADE1, FRMPD4
